Source: Rummagene, which extracts columns of genes from supplementary tables. Genes are given as human symbols even where the study used another organism, and not in the table's order.

Genes (10): ACTA2, COL3A1, MYH11, MYLK, PRKG1, SMAD3, SMAD6, TGFB2, TGFBR1, TGFBR2
Column: jcm-13-00461.nxml-Table_2-Name_of_the_Gene

Paper: PMC10816602
